Source: Rummagene, which extracts columns of genes from supplementary tables. Genes are given as human symbols even where the study used another organism, and not in the table's order.

Genes (7): CD34 COX8A ERG FLI1 KIT PECAM1 SMN1
Column: WJG-29-561.nxml--Unnamed_0
Caption: sheets of malignant cells[29]. Local necrosis and bleeding of tumor tissue are common. Table **4**  Characteristics of immunohistochemistry resultsCD31CD34VimentinVIIIERGFLI-1von Willebrand factorEMASMACD117DesminS100

Paper: PMC9850938
